Gene lists read by software from the paper's tables and supplementary files (Rummagene). Names were converted to human gene symbols, whatever the organism studied; row order is not kept.

Genes (22): C1S, C9, C1QB, CFH, VTN, C4B, C4BPA, CR1, C1QC, C6, CLU, C3, C2, C5, CD55, CD59, SERPING1, C5AR1, C1QA, C3AR1, C4A, C1R
Column: pharmaceuticals-17-00137.nxml-Table_1-Abbreviation

Genes (13): GABRG3, GABRG2, RAB5A, BACE1, RAB7A, OPRD1, DRD2, RAB7B, ARF6, APP, GABRG1, BHLHA15, RAB11A
Column: pharmaceuticals-17-00137.nxml-Table_2-Abbreviation

Genes (10): C4A, SERPING1, C2, C1S, C1R, C3AR1, C1QB, C4B, C5AR1, C3
Column: pharmaceuticals-17-00137.nxml-Table_3-Target

Paper: PMC10819325
